Paper: PMC9729116 (part 4 of 4)
Gene lists read by software from the paper's tables and supplementary files (Rummagene). Names were converted to human gene symbols, whatever the organism studied; row order is not kept.

Column: 41588_2022_1236_MOESM3_ESM.xlsx-table_S4d-Table_S4d_GPCs_scATAC-seq_and_scRNA-seq
Caption: mutation, spanning pontine (n = 27), thalamic (n = 20), lower brainstem (n = **1**)  Supplementary Tables 1–7
Genes (283): ELFN2, MAP1B, STK32B, PLPPR1, TMEFF2, SAMD4A, FNDC3A, SULF1, SOX5, HRH1, RNF144A, LMO2, SLC6A6, FRMD4B, TRPM8, CLDN11, PFKFB3, ARHGEF10L, DAAM2, SLC8A3, CACNA1D, LIMCH1, SLC24A4, RAPGEF1, SLC1A3, ANKRD28, EGLN3, SLC35F1, BMPR1B, RGMA, PTPRE, HS6ST1, NUDT4, SORCS3, AFAP1L2, SPARCL1, ATXN1, SEZ6L, PRKAG2, ARHGEF7, TSPAN18, ADGRL2, CXCR4, NNMT, VSTM2B, DGKG, TRPM3, BNC2, DCC, RYR3, MSI2, ADAMTSL1, ZNF608, IRF8, PHACTR3, MACROD2, ADAMTS9, KCTD12, ZNF469, HIVEP3, COL9A1, MAF, PALLD, ZBTB16, STON2, VAPA, DPP6, DKK3, ST6GAL2, ITPR2, SEMA6D, SMOC1, CA10, AFF3, CYP7B1, SOX6, KCNN3, OLIG2, GLIS3, TNS1, CLXN, PDGFRA, SLC44A1, HSPB8, NFIA, CORO2B, GAP43, KALRN, GPR12, SORBS1, ARSJ, GRAMD2B, CHL1, TNS3, DLC1, MET, NAV2, APBA2, MAP2, PRR16, COL18A1, HOPX, GALNT15, GLI2, NFASC, PRKCZ, KANK1, GRIA4, LHFPL2, EPN2, CADM1, MAP3K1, ZFP36L1, DUSP4, FAT1, GABBR2, MAST4, SMCO4, NRXN3, HPCAL1, SYNDIG1, SPRY2, SLC4A4, RBPJ, ABTB3, ARHGAP24, ANGPT1, KAT2B, FRMD3, AFAP1, PTPRS, SFRP1, ID2, TRIO, SDK2, TCF12, GNAI1, CHD7, CXCL14, ARHGAP35, DHRS3, SEMA4B, TIMP3, IQSEC1, RBFOX1, FREM2, CD44, COL22A1, ZEB2, RPH3A, PRKCB, CTTNBP2, PHLDA1, MAP4K4, CSMD3, DSCAML1, PDE4B, CDH19, IQGAP2, TMEM163, E2F7, NAMPT, PCDH9, PALM2AKAP2, RANBP3L, NRN1, CAMTA1, NRP2, DTNA, SLC24A2, JAG1, CACNG4, MYT1, SEMA4D, GNG2, EPCIP, NAV3, PRUNE2, PDZD2, ADGRL3, ARL4C, TNC, ADCY2, COLEC12, KIF26B, PLXNA4, AGAP1, FRMD4A, DAPK1, HS3ST3A1, COL4A1, APLNR, FAT3, ANXA1, CHRM3, PLXDC2, RASGEF1B, VCAN, FYN, SHH, ABCA1, BMAL1, LIMD1, TENM4, CNTN4, KCNIP1, RREB1, TMEM132B, TNR, MGLL, PDE4D, MACF1, MAGI1, LPP, P3H2, SFMBT2, SLC38A2, ANK2, IGSF21, GLI3, RGS6, MMP16, RHOB, PITPNC1, SDC2, ANGPTL2, CNIH3, PLCB1, ALCAM, GRM7, CAMK2D, SORL1, EPAS1, SPP1, PCSK5, DOCK9, BAG3, NPAS2, EPB41L2, GRIA2, NOVA1, PTPRM, MBP, NTM, NTRK2, SEMA3A, ADCYAP1R1, DNM3, AUTS2, PKP4, EHMT1, PTPRG, VAV3, CACHD1, DPF3, RIMS2, CADM2, CNTN1, ADGRB1, MKLN1, AQP1, SOX9, IL1RAP, PHYHIPL, EMP1, OAT, DCLK1, ATP9A, GRIK3, MYO9B, ANKS1B, IRS2, SMOC2, CACNG3, PTPRJ, EPB41L1, UNC5C, LRIG1, MTSS1, KHDRBS3, CHST9, ITPKB, RGS17

Column: 41588_2022_1236_MOESM3_ESM.xlsx-table_S4e-Table_S4e_Cell_state-specific_TFs_scATAC-seq_and_scRNA-seq
Caption: mutation, spanning pontine (n = 27), thalamic (n = 20), lower brainstem (n = **1**)  Supplementary Tables 1–7
Genes (21): TGIF1, ELK3, SOX9, NFATC4, FOXB1, RFX2, RFX3, GLIS3, NR1D1, IRF7, ETV6, SREBF1, RREB1, FOSL2, IRF2, GLI2, CEBPD, FOXP2, BHLHE40, STAT3, RUNX2

Column: 41588_2022_1236_MOESM3_ESM.xlsx-table_S4e-Unnamed_1
Caption: mutation, spanning pontine (n = 27), thalamic (n = 20), lower brainstem (n = **1**)  Supplementary Tables 1–7
Genes (15): BACH1, CEBPG, ETV6, LHX2, BHLHE40, RARA, CREB3, REST, KLF10, ELK3, FOSL2, NFYB, GABPA, FOSL1, CEBPD

Column: 41588_2022_1236_MOESM3_ESM.xlsx-table_S4e-Unnamed_2
Caption: mutation, spanning pontine (n = 27), thalamic (n = 20), lower brainstem (n = **1**)  Supplementary Tables 1–7
Genes (10): E2F3, SOX8, SOX10, NFKB1, POU2F2, SREBF2, STAT1, SREBF1, TCF12, SOX4

Column: 41588_2022_1236_MOESM3_ESM.xlsx-table_S4e-Unnamed_3
Caption: mutation, spanning pontine (n = 27), thalamic (n = 20), lower brainstem (n = **1**)  Supplementary Tables 1–7
Genes (19): SRF, GSX1, THRB, ZEB1, SOX8, TCF12, EGR1, SOX10, EGR2, IRF1, FOXN3, MAFF, EGR3, JUN, SP4, HES6, JUND, SOX4, KLF4

Column: 41588_2022_1236_MOESM3_ESM.xlsx-table_S5-Unnamed_1
Caption: mutation, spanning pontine (n = 27), thalamic (n = 20), lower brainstem (n = **1**)  Supplementary Tables 1–7
Genes (15): SCG3, LHFPL3, KLRC2, CA10, ASCL1, LNX1, CHAD, PDGFRA, SEZ6L, MEST, CSPG4, ARC, EPN2, PID1, CCND1

Column: 41588_2022_1236_MOESM3_ESM.xlsx-table_S5-Unnamed_2
Caption: mutation, spanning pontine (n = 27), thalamic (n = 20), lower brainstem (n = **1**)  Supplementary Tables 1–7
Genes (10): FYN, NFASC, RGR, RAB33A, BMPER, GPR17, SIRT2, BCAS1, GPC3, WASF1

Column: 41588_2022_1236_MOESM3_ESM.xlsx-table_S5-Unnamed_3
Caption: mutation, spanning pontine (n = 27), thalamic (n = 20), lower brainstem (n = **1**)  Supplementary Tables 1–7
Genes (10): HSPB8, TGFBI, AGT, AQP4, SPARCL1, GFAP, APOE, ATP1A2, EDNRB, HOPX

Column: 41588_2022_1236_MOESM3_ESM.xlsx-table_S5-Unnamed_4
Caption: mutation, spanning pontine (n = 27), thalamic (n = 20), lower brainstem (n = **1**)  Supplementary Tables 1–7
Genes (11): ANXA2, TP53I11, CLIC1, MAGEC2, PAGE2B, BHLHE40, C1S, CHI3L1, FN1, CD44, IGFBP3

Column: 41588_2022_1236_MOESM3_ESM.xlsx-table_S5-Unnamed_5
Caption: mutation, spanning pontine (n = 27), thalamic (n = 20), lower brainstem (n = **1**)  Supplementary Tables 1–7
Genes (6): CCL3, RGS1, FCER1G, LAPTM5, CD74, TMEM119

Column: 41588_2022_1236_MOESM3_ESM.xlsx-table_S5-Unnamed_6
Caption: mutation, spanning pontine (n = 27), thalamic (n = 20), lower brainstem (n = **1**)  Supplementary Tables 1–7
Genes (7): HLA-DRB5, PLAUR, CCL3, CD163, HLA-DQA1, MS4A6A, CD14

Column: 41588_2022_1236_MOESM3_ESM.xlsx-table_S5-Unnamed_7
Caption: mutation, spanning pontine (n = 27), thalamic (n = 20), lower brainstem (n = **1**)  Supplementary Tables 1–7
Genes (5): CD3E, CTLA4, PDCD1, CD8A, CD4

Column: 41588_2022_1236_MOESM3_ESM.xlsx-table_S5-Unnamed_8
Caption: mutation, spanning pontine (n = 27), thalamic (n = 20), lower brainstem (n = **1**)  Supplementary Tables 1–7
Genes (8): RNASE1, TMEM144, MBP, KLK6, OLIG2, OLIG1, ERMN, ENPP2

Column: 41588_2022_1236_MOESM3_ESM.xlsx-table_S5-Unnamed_9
Caption: mutation, spanning pontine (n = 27), thalamic (n = 20), lower brainstem (n = **1**)  Supplementary Tables 1–7
Genes (7): S100A6, SLC1A3, SOX9, ALDH1L1, F3, SLC4A4, MLC1

Column: 41588_2022_1236_MOESM3_ESM.xlsx-table_S5-Unnamed_10
Caption: mutation, spanning pontine (n = 27), thalamic (n = 20), lower brainstem (n = **1**)  Supplementary Tables 1–7
Genes (11): STMN2, DLG4, TMEM130, CELF4, SLC17A7, NRXN3, GABRG2, SYP, SCN2A, RBFOX3, VSNL1

Column: 41588_2022_1236_MOESM3_ESM.xlsx-table_S5-Unnamed_11
Caption: mutation, spanning pontine (n = 27), thalamic (n = 20), lower brainstem (n = **1**)  Supplementary Tables 1–7
Genes (5): PECAM1, CAVIN2, ESAM, CAVIN1, TBX3

Column: 41588_2022_1236_MOESM3_ESM.xlsx-table_S5-Unnamed_12
Caption: mutation, spanning pontine (n = 27), thalamic (n = 20), lower brainstem (n = **1**)  Supplementary Tables 1–7
Genes (5): PDGFRB, RGS5, KCNJ8, DES, MYL9

Column: 41588_2022_1236_MOESM3_ESM.xlsx-table_S5-Unnamed_13
Caption: mutation, spanning pontine (n = 27), thalamic (n = 20), lower brainstem (n = **1**)  Supplementary Tables 1–7
Genes (5): FOXJ1, MIA, RSPH1, TMEM212, DRC12

Column: 41588_2022_1236_MOESM3_ESM.xlsx-table_S5-Unnamed_14
Caption: mutation, spanning pontine (n = 27), thalamic (n = 20), lower brainstem (n = **1**)  Supplementary Tables 1–7
Genes (8): DLL1, FZD1, WNT5A, CCL5, PTCH1, SHH, LRP5, GLI1

Column: 41588_2022_1236_MOESM3_ESM.xlsx-table_S7-Unnamed_1
Caption: mutation, spanning pontine (n = 27), thalamic (n = 20), lower brainstem (n = **1**)  Supplementary Tables 1–7
Genes (42): PML, PIK3R1, RAD54B, PRKDC, ABCB11, MYCN, FAAP100, ARID1A, CTNNA1, ATRX, CDH4, PRF1, AXIN2, NAB2, CBLB, SMARCA4, PDGFRA, OGG1, ETV4, SERPINA1, PIK3CA, ERCC5, RAD50, PTPN11, BAP1, FGFR1, TCF7L2, ATM, TP53BP1, ITK, PPM1D, RET, NRG1, KDM5C, TP53, H3-3A, GATA3, NF1, SS18, KAT6A, KMT2D, GREM1
